Source: Rummagene, which extracts columns of genes from supplementary tables. Genes are given as human symbols even where the study used another organism, and not in the table's order.

Genes (14): AMTN ARSL CLDN3 CLDN7 CLRN3 CTSF CYP2W1 EPCAM FABP1 FBLN2 FOXA2 GAS1 HHLA2 IL17RB
Column: medscimonit-27-e934359.nxml--Gene_symbol
Caption: showed that a total of 14 prognosis-related genes were screened by Cox univariate regression (**Table 2**)  Univariate analysis of expression of 14 hypoxia-stemness base prognostic genes with overall survivalGAS1FABP1EPCAMARSECLDN3AMTNCYP2W1IL17RBCLRN3CLDN7FOXA2HHLA2FBLN2CTSF

Paper: PMC8565098
